Paper: PMC4922774
Gene lists read by software from the paper's tables and supplementary files (Rummagene). Names were converted to human gene symbols, whatever the organism studied; row order is not kept.

Column: ott-9-3727.nxml--Cancer_type
Genes (5): BGLAP GC HYCC1 NPC1 OCA2
